Source: Rummagene, which extracts columns of genes from supplementary tables. Genes are given as human symbols even where the study used another organism, and not in the table's order.

Genes (16): RB1, FBXW7, TP53, KIT, FANCA, CDK12, IGF1R, AXL, MRE11, H3C2, BRCA1, TSC2, PIK3CA, PTEN, FANCD2, ARID1A
Column: 11033_2024_Article_9715.nxml-Table_2-Genes

Genes (19): BAP1, CCND1, ARID1A, AR, ARAF, AXL, BTK, AKT2, BRAF, AKT3, CBL, ATM, CCND3, ALK, ATR, BRCA1, BRCA2, CCND2, ATRX
Column: 11033_2024_9715_MOESM2_ESM.docx-0-AKT1

Genes (19): CREBBP, CDKN2B, ERBB3, CDKN2A, CHEK2, CDK2, CDK6, EGFR, DDR2, ERBB4, CDKN1B, CDK12, ERBB2, CHEK1, CSF1R, ERCC2, CDK4, ESR1, CTNNB1
Column: 11033_2024_9715_MOESM2_ESM.docx-0-CCNE1

Genes (19): FANCD2, GNAS, GNA11, FGF19, H3C2, FANCA, FANCI, FGFR1, GATA2, FBXW7, FLT3, GNAQ, FGF3, FOXL2, FGFR4, FGFR2, H3-3A, HNF1A, FGFR3
Column: 11033_2024_9715_MOESM2_ESM.docx-0-EZH2

Genes (19): MAP2K1, MAX, IDH1, JAK1, KDR, IGF1R, KRAS, KIT, MDM2, MDM4, JAK3, IDH2, JAK2, MED12, MAP2K4, MAPK1, MAGOH, MAP2K2, KNSTRN
Column: 11033_2024_9715_MOESM2_ESM.docx-0-HRAS

Genes (19): MYC, MYD88, NTRK1, MRE11, MTOR, NTRK2, MSH2, NRAS, MSH6, NOTCH3, MLH1, NF1, NBN, MYCN, NOTCH1, MYCL, NOTCH2, NF2, NFE2L2
Column: 11033_2024_9715_MOESM2_ESM.docx-0-MET

Genes (19): POLE, PPP2R1A, PDGFRB, PIK3R1, PTPN11, RAD51, RAD50, PMS2, PALB2, PIK3CA, PPARG, PIK3CB, PTCH1, PDGFRA, RAD51D, RAD51B, RAD51C, PTEN, RAC1
Column: 11033_2024_9715_MOESM2_ESM.docx-0-NTRK3

Genes (19): RHOA, SPOP, SMAD4, RICTOR, SMARCA4, SLX4, RB1, RNF43, ROS1, RHEB, SETD2, SMO, SF3B1, SMARCB1, TERT, RET, STK11, SRC, STAT3
Column: 11033_2024_9715_MOESM2_ESM.docx-0-RAF1

Genes (5): TSC1, XPO1, TP53, U2AF1, TSC2
Column: 11033_2024_9715_MOESM2_ESM.docx-0-TOP1

Paper: PMC11255052
